Paper: PMC6628064
Gene lists read by software from the paper's tables and supplementary files (Rummagene). Names were converted to human gene symbols, whatever the organism studied; row order is not kept.

Column: sports-07-00138.nxml--Candidate_Protein_Abbreviation
Caption: identified that may influence injury risk and are worthy of study within elite rugby (**Table 3**)  Candidate genes, candidate proteins, and their abbreviationsCOL1A1COL3A1COL5A1MIR608MMP3TIMP2VEGFANID1COLGALT1
Genes (5): MMP3 NID1 COLGALT1 VEGFA TIMP2
